Paper: PMC12529089
Gene lists read by software from the paper's tables and supplementary files (Rummagene). Names were converted to human gene symbols, whatever the organism studied; row order is not kept.

Column: mmr-32-06-13707.nxml-Table_I-Main_target
Genes (16): E2F1, FOXC2, GPER1, HDGF, KRT13, LRRC8A, ORAI2, PEBP1, PFKFB4, QSOX1, SKIL, SLC7A11, TIAM2, TSPAN13, ULK1, YWHAZ
